Source: Rummagene, which extracts columns of genes from supplementary tables. Genes are given as human symbols even where the study used another organism, and not in the table's order.

Genes (23): ADA2, CCL4, CXCL12, CCN4, CSF1, SRRT, SPP1, OLFML3, SETDB1, POSTN, LOX, CA9, ADAM8, GDNF, IL6, CCL5, STIP1, CCL8, CX3CL1, CCN1, TLR2, PTN, RPS6KA1
Column: fonc-12-822085.nxml--Effects

Paper: PMC9114701
